Gene lists read by software from the paper's tables and supplementary files (Rummagene). Names were converted to human gene symbols, whatever the organism studied; row order is not kept.

Genes (15): ACO2 APOBEC1 ARHGAP25 ARHGEF2 DCAF1 DVL2 NAALAD2 NMNAT2 PLXND1 RAB11FIP4 RASGRF1 SKIC8 TMEM144 ZMAT5 ZNF831
Column: 41598_2017_Article_12201.nxml--Potential_off_target_gene
Caption: for SGM animals. One SGM founder animal was selected for each line (i.e. FOXN1, IL**2**)  Off target analysis of founder SGM animals. ITALIC UPPER CASE LETTERS are the PAM (NGG) sequences. Lower case letters are the 12 nucleotides adjacent to the PAM sequences. Underlined nucleotides indicate mismatches with the corresponding sgRNA sequence. #mm: number of mismatches. Ins del: insertion or deletion. “no” indicates no off target mutation identifiedNMNAT2ZNF831WDR61ZMAT5RAB11FIP4ENSOCUG00000014472ACO2TMEM144PLXND1ARHGAP25DVL2RASGRF1QARSDCAF1NAALAD2ENSOCUG00000010835ARHGEF2APOBEC1

Paper: PMC5610260
